Paper: PMC6715250
Gene lists read by software from the paper's tables and supplementary files (Rummagene). Names were converted to human gene symbols, whatever the organism studied; row order is not kept.

Column: pntd.0007667.s010.xlsx-Sheet1-Loc_code
Caption: Species data of 200 sandflies from the wettest (July 2017) and again 200 from the driest (January 2018) months in Ochollo.(XLSX)  Click here for additional data file
Genes (7): C2, C3, C5, C9, RPS16, RPS17, SLC1A5
